Source: Rummagene, which extracts columns of genes from supplementary tables. Genes are given as human symbols even where the study used another organism, and not in the table's order.

Genes (20): HDAC1, POLR2A, MAPK1, CASP3, EGFR, TP53, MDM2, MAPT, CASP9, MAPK8, PARP1, SUMO1, CDK1, TOP2A, RAD51, BIRC5, HDAC2, APAF1, FGF1, CDKN1A
Column: pone.0090458.s007.docx-0-Name
Caption: be visualized. Using eccentricity scores, a list of the top 20 targets was identified (**Table S4**)  Centrality scores. Top 20 genes based on the centrality score from the network common to SDHB (human) and MTT cells (murine), to look at the similarity of the dataset (MTT with SDHB) based on the microarray data.(DOCX)  Click here for additional data file

Genes (15): TOP1, HDAC9, RAD9A, LIG4, RMI1, KRT7, SSRP1, CDC25C, RFC4, HDAC2, TYMS, CHEK1, HDAC6, EGF, HMGB2
Column: pone.0090458.s008.docx-0-Name
Caption: 5 of the 22 drug targets. Based on eccentricity analysis, carubicinum, rubitecan and colchicine (**Table S5**)  Hubnodes scores. Top 20 hubnodes (nodes with the most association in the network) showing the node importance score (derived from the eccentricity method). The hubnode can be either a gene or a drug in the interrelating network. The highest is the number of associations of a hubnode, the highest is the score.(DOCX)  Click here for additional data file

Paper: PMC3974653
